Paper: PMC12875189
Source: Rummagene, which extracts columns of genes from supplementary tables. Genes are given as human symbols even where the study used another organism, and not in the table's order.

Column: IJC-158-1975-s002.xlsx-Sheet1-Supplementary_Table_1_Gene_list_used_in_the_1021_gene_panel_testing
Genes (106): ABCA13, ABL1, ACTG1, AKAP9, ALK, ARAP3, ARFRP1, ASMTL, AXIN1, BCAS1, BCL6, BMPR2, BTG1, C1QA, CBLB, CCND2, CD74, CDK12, CFTR, CHD9, CNTN5, CTNNA1, CTNNA2, CYP3A4, DICER1, DNAH6, E2F3, ELAC2, EML4, EPHA2, EPHA7, ERCC1, EWSR1, EZH2, FANCI, FCGR1A, FGF14, FGFR4, FNDC4, GAB1, GATA1, GNAQ, GPC3, H2AC6, H3-5, H3C3, HLA-C, HOXD11, HRAS, IGF2, IL7R, IMPG1, ITSN1, KDM5C, KIF5B, KRTAP5-5, LRP2, LYN, MAML3, MCL1, MLH1, MSH6, MTHFR, NBN, NCOA3, NOTCH4, NPM1, NTRK1, NUP210, OR5L2, PAX3, PDGFRB, PGR, PIM1, PLK1, PRDM1, PREX2, PRKN, PSMB5, QKI, RAC2, RAF1, RHOT1, RICTOR, RSPO2, RSPO3, RUNX1T1, SEMA6A, SF3B1, SLC16A1, SMARCE1, SOCS1, SRD5A2, STAT3, TAF1, TCF4, TERT, TLL2, TP53, TPR, TUBA3C, UPF3B, WNK1, WRN, ZBTB16, ZNF804B

Column: IJC-158-1975-s002.xlsx-Sheet1-Unnamed_1
Genes (107): ABCB1, ACTG2, ACVR1B, ADGRA2, ALB, AMER1, ARFGEF1, ARHGAP26, ARID1A, ASPM, AXIN2, BCL10, BCOR, BNC2, BTG2, C1S, CBR1, CCND3, CDA, CDK4, CHD2, CHFR, CNTNAP1, CRLF2, CTNNB1, CTNND1, DCC, DIS3, DNAJB1, EBF1, ELF1, EPHA3, EPHB2, ERCC2, ERG, EZR, FANCL, FCGR2A, FGF19, FH, FOXA2, GABRA6, GATA2, GNAS, H2AC11, H3C4, HCLS1, HLF, HOXD13, HSD3B1, IGF2R, ING1, INPP4B, KALRN, KDM6A, KIT, L3MBTL1, LRP4, MAF, MAPK3, MDM2, MLH3, MLLT3, MST1R, MTRR, NCOA4, NCOR1, NQO1, NRAS, NTRK2, NUP93, OR6F1, PARP1, PAX7, PDK1, PHF6, PLXNA1, PMS1, PRF1, PRKAR1A, PTGS1, RAC1, RAD54B, RARA, RINT1, RIT1, RSPO3, RUNX1, RUNX2, SERPINA7, SGK1, SLC1A2, SMC1B, SOX2, SRGAP3, STAT4, TAF15, TCL1A, TET2, TLR4, TRAF2, TSC1, TUBB3, USH2A, WNT5A, WT1, ZC3H11A

Column: IJC-158-1975-s002.xlsx-Sheet1-Unnamed_2
Genes (107): ABCC1, ABRAXAS1, ACVR2A, AKT1, AMOT, ARFGEF2, ARID1B, ASTN1, AXL, BCL11A, BCL2L11, BCORL1, BPTF, BTK, C3orf70, CBR3, CCNE1, CDH11, CDK6, CHEK1, CHI3L1, CNTNAP5, CRNKL1, CUL3, CUX1, DDX3X, DNM2, DNMT3A, ECT2L, ELF3, EPHA5, EPOR, ERCC3, ETV4, F8, FANCM, FCGR2B, FGF23, FLCN, FOXO1, GALNT12, GFRAL, GPS2, GRIN2A, H2AC16, H3C7, HCN1, HMCN1, HSP90AA1, ID3, IGLL5, INHBA, IRF2, KAT6A, KDR, KMT2A, LAMA2, LRP5, MAML2, MAP2K1, MCC, MDM4, MMP11, MTAP, MYH11, NCOR2, NF1, NR1I2, NSD1, NTRK3, NUP98, P4HB, PARP2, PC, PIK3C2A, PIK3C2B, PLXNB2, PMS2, PRKAA1, PRKCI, PTGS2, RAD21, RANBP2, RB1, RNASEL, RNF43, RXRA, SDC4, SDHA, SETBP1, SLC22A16, SLX4, SNTG1, SOX9, SRSF7, STK11, TAF1L, TEC, TGFBR2, TLX3, TRAF7, TSC2, TUSC3, USP6, WSCD2, XPO1, ZFHX3

Column: IJC-158-1975-s002.xlsx-Sheet1-Unnamed_3
Genes (106): ABCC11, ACVRL1, AKT2, ANGPT1, ARHGAP29, ARID2, ASXL2, B2M, BCL11B, BLM, BRAF, BRD2, CD22, CDH18, CDK8, CHEK2, CHN1, COL1A1, CRTC1, CUL4A, CYBA, DDX5, DNMT3B, DOT1L, EEF1A1, ELMO1, EMSY, EPHA6, EPPK1, ERCC4, ETV5, FAM131B, FAS, FCGR3A, FGF3, FLT1, FOXQ1, GATA3, GIGYF1, GPX1, GRM3, H2AC17, H3C8, HDAC4, HNF1B, HSP90AB1, IDH1, IKZF2, INPP4A, IRF4, KAT6B, KEAP1, LATS1, LRP6, LRTM3, LSMEM1, MAP2K2, MDC1, MED12, MET, MMP2, MTOR, MYH14, NCSTN, NF2, NR2F2, NT5C2, OBSCN, PABPC1, PARP3, PCDH18, PDGFRA, PIK3C2G, PIK3C3, PNRC1, POLD1, PRKCB, PRSS1, PTPN2, RAD50, RASGRP1, RBM10, ROBO1, ROS1, RYR1, SDHAF2, SETDB1, SLC22A2, SLC34A2, SMAD2, SNX29, SPEN, STAG1, SUFU, TAL1, TENM3, TENT5C, TIPARP, TMEM132D, TRIM58, TSHR, TXNIP, USP8, WWOX, XRCC2, ZFP36L1

Column: IJC-158-1975-s002.xlsx-Sheet1-Unnamed_4
Genes (106): ABCC2, ADAM29, AKT3, ANK3, ARHGAP35, ASXL1, ATP12A, BACH1, BCL2A1, BMPR1A, BRCA1, BRD3, C8orf34, CALR, CCNA1, CD274, CDH23, CDKN1A, CIC, CIITA, COL2A1, CSF1, CXCR4, CYP19A1, DEK, DOCK2, EED, EGR3, EME2, EPHB1, EPS15, ERCC5, ETV6, FAM135B, FANCA, FAT1, FCRL4, FGF4, FLT3, FRMPD4, GATA4, GKN2, GRB7, GSK3B, H3C10, HDAC9, HNRNPDL, HSPA8, IDH2, IKZF3, INPPL1, IRS2, KCNJ5, KEL, KMT2C, LATS2, LRRC7, MAP2K4, MECOM, MEF2B, MN1, MSH2, MUTYH, MYH9, NDUFA13, NFE2L2, NR4A2, NTHL1, OMD, PABPC3, PAX5, PCSK6, PIK3CA, PKD1L2, PLEKHS1, POLE, POLQ, PRKDC, PTCH1, PTPRB, RAD51, RBL1, RECQL, ROBO2, RPA1, RYR2, SDHB, SF1, SLC22A3, SMAD3, SOD2, SPINK1, STAT1, SYK, TBL1XR1, TERT, TET1, TMEM127, TNFSF11, TRIO, TYMS, TYRO3, VEZF1, WWP1, ZFP36L2, ZMAT3

Column: IJC-158-1975-s002.xlsx-Sheet1-Unnamed_5
Genes (105): ABCG2, ADAMTS5, ALK, ANKRD11, ARID4B, ATM, ATP1A1, BAP1, BCL2L11, BRAF, BRD4, BRSK1, CACNA1E, CARD11, CCNB3, CD70, CDK13, CDKN1B, CLDN18, COL26A1, COL5A1, CREBBP, CSMD1, CYLD, CYP1A1, DHX35, DPYD, EGFR, EIF2AK3, EPHB4, ERG, ESR2, EWSR1, FANCC, FAT2, FGF6, FLG, FLT4, FUS, GATA6, GLB1L3, GSTM5, H2BC5, H3C11, HDAC1, HECW1, HOXA11, HSPD1, IFNG, IL10, INSR, JAK1, KCNQ2, KIT, LCP1, LRRK2, MAP3K1, MEF2C, MEN1, MNDA, MPL, MYB, MYO3A, NFATC4, NFKBIA, NRG1, NTRK1, OPCML, PAG1, PBRM1, PCSK7, PIK3CB, PKHD1, PMS2, POM121, POT1, PRRX1, PTCH2, PTPRK, RAD51B, RECQL4, RELN, ROBO3, RPL22, SBDS, SDHC, SGCZ, SLC34A2, SMAD4, SOS1, SPOP, SUCLG1, TACSTD2, TBX15, TFDP1, TFE3, TMPRSS2, TNN, TRPC5, TYR, U2AF1, VIM, WWP2, ZFPM2, ZNF217

Column: IJC-158-1975-s002.xlsx-Sheet1-Unnamed_6
Genes (105): ABL2, ADCY1, AGO3, ALOX12B, ANKRD30A, ARID5B, ATP2B3, ATR, BARD1, BCL3, BRCA1, BRINP3, BRWD1, CADM2, CASP8, CCT3, CD79A, CDKN2A, CHD1, CLP1, COL5A2, CRKL, CSMD3, CYP17A1, CYP1B1, DHX9, DRGX, EIF1AX, EML4, EPHB6, ERRFI1, ETS1, EZR, FANCD2, FAT3, FGF7, FLI1, FOXA1, FXR1, GEN1, GLI1, GSTP1, H2BC11, H4C9, HDAC2, HEY1, HOXA13, HSPH1, IFNGR1, IL1RAPL1, IRF6, JAK2, KDM2B, KLHL6, LEF1, LZTS1, MAP3K13, MERTK, MGA, MNX1, MRE11, MYC, MYOD1, NFE2L3, NKX2-1, NRP2, NTRK2, NUTM1, OR11G2, PAK1, PCK1, PDE4DIP, PIK3CD, PLAG1, PPARG, PRX, PTEN, PTPRS, RAD51C, RAF1, REL, RFC1, ROCK1, RPS20, SCUBE2, SDHD, SH2B3, SLCO1B3, SMARCA4, SOX10, SPTA1, SULT1A1, TBX22, TBX3, TFE3, TMPRSS2, TNFAIP3, TP53BP1, TRRAP, UBE2D2, VEGFA, VTCN1, XPC, ZIC3, ZNF703

Column: IJC-158-1975-s002.xlsx-Sheet1-Unnamed_7
Genes (104): ACACA, AFF2, ANKRD30B, APC, ARNT, ATRX, BAZ2B, BCL2, BCL9, BRCA2, BUB1, CAMTA1, CBFB, CCT5, CD79B, CDKN2B, CHD4, CILK1, CLDN18, CNOT3, COL5A3, CSF1R, CSNK1A1, CYP2A13, DAXX, DIS3L2, DTX1, EIF3A, ELOC, EP300, EPC1, ERBB2, ESR1, ETV1, FANCE, FAP, FBXW7, FGFR1, FLNC, FOXL2, FZD1, GID4, GLI2, GUSB, H1-2, H2BC12, H3-4, HGF, HOXA3, IGF1R, IL21R, IRS1, JAK3, KIF5B, KRAS, LIFR, MAD1L1, MAPK1, MET, MIB1, MS4A1, MSH4, MYCL, NAP1L1, NKX3-1, NOTCH1, NRXN1, NTRK3, OR2T4, PAK3, PDCD1, PDGFB, PIK3CG, PLCB1, PPM1D, PPP1R17, PSG2, PTPN11, PTPRT, RAD51D, RELA, RET, RGS3, RPGR, RPTOR, SDC4, SERPINB3, SH3PXD2A, SLIT1, SMARCB1, SOX17, SRC, SVEP1, TCF7L2, TGFBR1, TNFRSF14, TP63, TPM3, TSHZ2, UBR5, VHL, WASF3, XRCC1, ZNF521

Column: IJC-158-1975-s002.xlsx-Sheet1-Unnamed_8
Genes (105): ACIN1, ADGRL2, AFF3, APEX1, AR, ASCL4, AURKA, BBC3, BCL2L1, BCR, BRD4, CASP1, CBL, CD33, CD74, CDC73, CDKN2C, CHD6, CNOT4, COPS2, CSF3R, CSNK1G3, CYP2C8, DDR1, DLC1, DUSP22, EIF4A2, EPAS1, EPHA1, ERBB3, ETV5, EXT1, FANCF, FASLG, FGF10, FGFR2, FMN2, FOXP1, G3BP2, GLI3, GNA11, H1-3, H2BC17, H3-3A, HLA-A, HNF1A, HOXA9, IFITM3, IKBKE, IL6, ITGB3, JUN, KLF4, KNSTRN, LRP1B, MAGI2, MAX, MIOS, MITF, MSH2, MSN, MYCN, NAV3, NCOA4, NLRC3, NOTCH2, NSD2, NTM, OR4A15, P2RY8, PAK5, PDCD1LG2, PDILT, PIK3R1, PLCG1, PPP2R1A, PPP6C, PSIP1, PTPRD, PTPRU, RAD52, RELA, RET, RHEB, RPS6KB1, RREB1, SEMA3A, SERPINB4, SI, SLIT2, SMO, SPRR3, SRSF2, SYNCRIP, TCF12, TEK, THBS2, TOP1, TP73, TSHZ3, UGT1A1, WDTC1, XRCC3, YAP1, ZNF638

Column: IJC-158-1975-s002.xlsx-Sheet1-Unnamed_9
Genes (103): ACTB, AHNAK, APOBEC3B, ARAF, ASH1L, AURKB, BBS9, BCL2L2, BIRC3, BRIP1, CASQ2, CCND1, CD5L, CDH1, CEBPA, CHD8, CNTN1, CPS1, CTCF, CTLA4, CYP2D6, DDR2, DMD, DYSF, EGFR, EIF4G3, EPCAM, EPHA4, ERBB4, ETV6, EXT2, FANCG, FAT4, FGF12, FGFR3, FN1, FUBP1, GAB2, GNA13, GNG2, H1-4, H3-3B, H3C2, HLA-B, HOXB13, HOXC13, IGF1, IKZF1, IL6ST, ITK, KDM5A, KLK1, LPP, LTK, MAML2, MC1R, MKNK1, MRTFA, MSH3, MSR1, MYD88, NCAM2, NOS3, NOTCH2, NOTCH3, NSD3, NUMA1, NUTM1, OR4C6, PALB2, PASK, PDGFRA, PER1, PIK3R2, PLCG2, PPP2R2A, PRDM16, PSMB1, PTPRO, RAB35, RAD54L, RHOA, RHOH, ROS1, RPS6KB2, RSPO2, SEMA3E, SETD2, SIN3A, SMARCD1, SNCAIP, SPSB4, STAG2, SYNE1, TCF3, TJP1, TOP2A, TPM3, TTF1, UMPS, WIPF1, YAP1, ZNF750
